Paper: PMC10319829
Gene lists read by software from the paper's tables and supplementary files (Rummagene). Names were converted to human gene symbols, whatever the organism studied; row order is not kept.

Column: mmc1.xlsx-Table_S5-Table_S5_Complete_colocalization_results_from_the_47_Bonferroni-significant_TWAS_models_gene-tissue_pairs_for_migraine
Caption: the Cardiovascular Risk in Young Finns Study (YFS) (n = 1 tissue reference panel).39 **Table S1**  Data S1. Tables S1–S7
Genes (20): NXPH4, GJA1, TAF5, UFL1, IRAG1, NEMP1, TJP2, SLC45A1, FXN, PNKP, LRP1, VAT1, SUGCT, FERRY3, TSPAN2, STAT6, CCND2, ENTREP1, PHACTR1, MEF2D

Column: mmc1.xlsx-Table_S6-Unnamed_2
Caption: the Cardiovascular Risk in Young Finns Study (YFS) (n = 1 tissue reference panel).39 **Table S1**  Data S1. Tables S1–S7
Genes (8): NXPH4, STAT6, ID1, PHACTR1, FERRY3, TJP2, FXN, CCND2

Column: mmc1.xlsx-Table_S7-Table_S7_Comparing_genes_identified_in_the_present_study_from_FUSION_single-tissue_and_multi-tissue_TWAS_to_genes_identified_in_Hautakangas_et_al_19_from_PrediXcan
Caption: the Cardiovascular Risk in Young Finns Study (YFS) (n = 1 tissue reference panel).39 **Table S1**  Data S1. Tables S1–S7
Genes (40): INHBE, TSPAN2, NEIL1, PHACTR1, RERE, NXPH4, SUGCT, TAF5, INA, UFL1, DLST, TJP2, MTMR3, SLC45A1, RBBP8, ANKDD1B, RUFY2, INPP5B, PIP4K2C, CCND2, GJA1, NT5C2, LRP1, VAT1, STAT6, TUBG2, FXN, NEK4, CNNM2, ARL3, ENTREP1, MEF2D, MLXIPL, FERRY3, CNTNAP1, SFXN2, NNT, PNKP, ATF5, POC5

Column: mmc1.xlsx-Table_S7-Unnamed_3
Caption: the Cardiovascular Risk in Young Finns Study (YFS) (n = 1 tissue reference panel).39 **Table S1**  Data S1. Tables S1–S7
Genes (134): SUGP1, TSPAN2, PLCE1, LRP11, GLT8D1, NEMP1, PRDM16, LATS1, PLXNB1, CARF, ACTN4, NOC3L, RAET1E, LRP1, GAD1, GOT1, TRIM33, C1orf122, CNNM1, SV2A, INPP5B, FXN, SMC4, DENND2C, HPSE2, MRPS21, ABI2, CIART, KCNK5, ICA1L, ADAMTSL4, TP53, MAPKAPK2, MEF2D, MLXIPL, WDR12, C3orf38, SYMPK, SKIDA1, EXOSC5, TRIM32, GNGT2, PHB1, TRPM8, C2, DYRK3, TARS2, GPAT2, SLC26A11, TIGAR, HIC1, YJEFN3, BTBD16, CCDC188, KATNA1, TMEM127, PHACTR1, TMEM8B, NGF, SGSH, BOLA1, CYP2C8, NUP43, ULBP2, CYP2C9, ZNF654, MTF1, FERRY3, TJP2, MLLT10, ATP2B1, B9D2, RAD51AP1, PDCD4, ADRA2B, NKX2-5, CCND2, TIGD6, MRC2, ARID4A, CIAO1, TMEM91, ERICH2, HMGXB3, NEU1, DLST, ITGB5, RMI1, HTRA1, PSMA3, HINT2, GON7, SP5, HOXB3, STAT6, NRAS, ATRIP, TMEM51, RIMS1, RNF213, ZBTB4, POC5, MANEAL, ITPK1, TCTA, SF3B4, TGFB1, GINM1, ANKDD1B, UFL1, RBM20, ZEB2, AMPD1, NAB2, SYCP1, TREX1, FHL5, ONECUT2, ABHD17C, IER3, ARMS2, RAET1G, MAU2, NBEAL1, KIAA0040, HJURP, ITPRIPL1, CYP2C18, HELLS, ASTL, TMA7, CCDC51, IPO8, ECM1
